Paper: PMC3682833
Source: Rummagene, which extracts columns of genes from supplementary tables. Genes are given as human symbols even where the study used another organism, and not in the table's order.

Column: NIHMS474900-supplement-8.xlsx-ESP_ClinVar-Hugo_Symbol
Caption: sequencing (WGS; 18 cases; one using two different sequencing platforms), or both (1 case; **Supplementary Table 1**)
Genes (431): AAAS, ABCA12, ABCA4, ABCB11, ABCB4, ABCB7, ABCC6, ABCC8, ABCG8, ABHD5, ACAD8, ACADM, ACADS, ACADVL, ACTN2, ACY1, ADA, ADGRV1, AHI1, AIP, AIPL1, AIRE, AKAP9, AKR1D1, ALAD, ALB, ALDH5A1, ALDH7A1, ALG1, ALG3, ALPL, ANG, ANK2, ANTXR1, APC, APOB, APTX, AQP2, AR, ARSA, ARSB, ASL, ASS1, ATIC, ATM, ATP1A2, ATP7B, ATP8B1, B3GLCT, BBS12, BBS2, BCKDHA, BCO1, BMP15, BMP4, BRCA1, BSG, BTD, BUB1B, C1S, C7, CA4, CABP4, CACNA1S, CACNA2D4, CACNB4, CAPN3, CARTPT, CASP10, CAV3, CCR5, CD44, CDAN1, CDH1, CDH15, CDH23, CEP290, CFI, CFTR, CHAT, CHEK2, CHMP2B, CHRNA1, CHST6, CLCN1, CLCN2, CLDN16, CLRN1, CNGA1, CNGA3, CNGB1, CNTNAP2, COL11A2, COL4A4, COL4A5, COL7A1, COMP, COQ8A, CPOX, CPT2, CRB1, CRELD1, CSRP3, CTNS, CTRC, CTSK, CUBN, CYP11B1, CYP17A1, CYP1B1, CYP27A1, CYP2C19, CYP7B1, DBH, DBT, DCLRE1C, DCTN1, DDC, DHCR7, DLD, DNMT3B, DOK7, DPM1, DSG2, DYNC2H1, DYSF, EDA, EDNRB, EFHC1, EIF2B1, EIF2B2, EIF2B3, EIF2B4, EIF2B5, ELAC2, ELP1, ENO3, EPHA2, EPOR, ERCC2, ERCC4, ERMAP, ESCO2, ETFA, ETFDH, EVC, EVC2, F11, F5, F7, F8, F9, FAH, FANCC, FASLG, FBLN5, FBN1, FBXO7, FECH, FERMT1, FGF23, FGFR1, FGFR2, FIG4, FKRP, FLCN, FMO3, FOXI1, FZD4, G6PC1, G6PD, GALE, GALNS, GALT, GAN, GBA1, GBE1, GCDH, GCH1, GCM2, GDF6, GDNF, GFER, GFI1, GFM1, GIGYF2, GJA1, GJA8, GJB2, GLA, GLB1, GLDC, GLE1, GLI3, GNE, GNMT, GNRHR, GP9, GPD1L, GRM6, GUCA1A, GUSB, GYS2, HADHA, HADHB, HAMP, HBB, HESX1, HEXA, HGD, HJV, HMCN1, HMGCS2, HNF1A, HPD, HPRT1, HPS1, HSD17B4, HTRA1, IDUA, IGF1R, IGHMBP2, IL12RB1, IL1RN, INPP5E, INSL3, ITGA2B, IYD, JAK2, JAK3, KCNE1, KCNE3, KCNQ1, KCNQ2, KCNQ3, KIF1B, KIRREL3, KRAS, KRT18, KRT8, LAMB3, LCA5, LCAT, LDB3, LDLR, LHCGR, LMF1, LMNA, LPL, LRRK2, LTBP2, LYST, MAN2B1, MC2R, MC3R, MC4R, MCCC1, MCCC2, MCPH1, MEFV, MFN2, MITF, MLH3, MLYCD, MMAA, MMP9, MPI, MPL, MPO, MTHFD1, MUTYH, MVK, MYF6, MYH7, MYL2, MYLK2, MYO15A, MYO1A, MYO7A, MYOT, NAGA, NAGLU, NBN, NEXN, NKX2-5, NLRP7, NPC1, NPC2, NPHP1, NPHS2, NR0B2, NR2E3, NR5A1, NSD1, NTF4, NTRK1, OCA2, OGG1, OPN1SW, OTC, OTOF, PAH, PANK2, PCBD1, PCDH15, PDE11A, PEX1, PEX7, PGAM2, PKHD1, PKLR, PLA2G6, PMM2, PMP22, PMS2, POF1B, POLG, POMC, POR, PPT1, PRF1, PRKAR1A, PRKN, PRNP, PROK2, PROS1, PSAT1, PSEN2, PTH1R, PTPN11, PYCR1, QDPR, RAG1, RAG2, RB1, RBBP8, RECQL4, RET, RGS9, RNASEH2A, RNASEH2B, ROBO3, RPGRIP1L, RPS27A, RSPH4A, RXFP2, RYR1, RYR2, SALL4, SART3, SCN4A, SCN5A, SCN9A, SCNN1B, SDHB, SEC23B, SELENON, SERPINA6, SGCA, SGSH, SH3TC2, SI, SIX5, SLC17A5, SLC22A5, SLC26A2, SLC26A4, SLC2A1, SLC2A2, SLC34A3, SLC35D1, SLC39A4, SLC45A2, SLC4A1, SLC6A2, SLC6A4, SLC7A9, SLURP1, SNCB, SOX9, SPAST, SPATA16, SPG7, SPR, SPRED1, SPTLC1, SQSTM1, SRD5A2, SRPX2, SSTR5, SYNE1, SYNE2, TARDBP, TF, TFR2, TG, TGIF1, TGM1, TGM5, TLL1, TLR3, TMC8, TMEM127, TNFRSF13B, TNNT2, TNXB, TPH2, TPMT, TPO, TPP1, TSC1, TSHB, TSHR, TSPAN7, TUBB3, TULP1, TYMP, TYR, UCHL1, UPF3B, UPK3A, UROS, USH2A, VANGL1, VCL, VHL, VSX1, WDR36, WFS1, WNT10A, WRN

Column: NIHMS474900-supplement-8.xlsx-ESP_ClinVar-SNPEFF_GENE_NAME
Caption: sequencing (WGS; 18 cases; one using two different sequencing platforms), or both (1 case; **Supplementary Table 1**)
Genes (430): AAAS, ABCA12, ABCA4, ABCB11, ABCB4, ABCB7, ABCC6, ABCC8, ABCG8, ABHD5, ACAD8, ACADM, ACADS, ACADVL, ACTN2, ACY1, ADA, ADGRV1, AHI1, AIP, AIPL1, AIRE, AKAP9, AKR1D1, ALAD, ALB, ALDH5A1, ALDH7A1, ALG1, ALG3, ALPL, ANG, ANK2, ANTXR1, APC, APOB, APTX, AQP2, AR, ARSA, ARSB, ASL, ASS1, ATIC, ATM, ATP1A2, ATP7B, ATP8B1, B3GLCT, BBS12, BBS2, BCKDHA, BCO1, BMP15, BMP4, BRCA1, BSG, BTD, BUB1B, C1S, C7, CA4, CABP4, CACNA1S, CACNA2D4, CACNB4, CAPN3, CARTPT, CASP10, CAV3, CCR5, CD44, CDAN1, CDH1, CDH15, CDH23, CEP290, CFI, CFTR, CHAT, CHEK2, CHMP2B, CHRNA1, CHST6, CLCN1, CLCN2, CLDN16, CLRN1, CNGA1, CNGA3, CNGB1, CNTNAP2, COL11A2, COL4A4, COL4A5, COL7A1, COMP, COQ8A, CPOX, CPT2, CRB1, CRELD1, CSRP3, CTNS, CTRC, CTSK, CUBN, CYP11B1, CYP17A1, CYP1B1, CYP27A1, CYP2C19, CYP7B1, DBH, DBT, DCLRE1C, DCTN1, DDC, DHCR7, DLD, DNMT3B, DOK7, DPM1, DSG2, DYNC2H1, DYSF, EDA, EDNRB, EFHC1, EIF2B1, EIF2B2, EIF2B3, EIF2B4, EIF2B5, ELAC2, ELP1, ENO3, EPHA2, EPOR, ERCC2, ERCC4, ERMAP, ESCO2, ETFA, ETFDH, EVC, EVC2, F11, F5, F7, F8, F9, FAH, FANCC, FASLG, FBLN5, FBN1, FBXO7, FECH, FERMT1, FGF23, FGFR1, FGFR2, FIG4, FKRP, FLCN, FMO3, FOXI1, FZD4, G6PC1, G6PD, GALE, GALNS, GALT, GAN, GBA1, GBE1, GCDH, GCH1, GCM2, GDF6, GDNF, GFER, GFI1, GFM1, GIGYF2, GJA1, GJA8, GJB2, GLA, GLB1, GLDC, GLE1, GLI3, GNE, GNMT, GNRHR, GP9, GPD1L, GRM6, GUCA1A, GUSB, GYS2, HADHA, HADHB, HAMP, HBB, HESX1, HEXA, HGD, HJV, HMCN1, HMGCS2, HNF1A, HPD, HPRT1, HPS1, HSD17B4, HTRA1, IDUA, IGF1R, IGHMBP2, IL12RB1, IL1RN, INPP5E, INSL3, ITGA2B, IYD, JAK2, JAK3, KCNE1, KCNE3, KCNQ1, KCNQ2, KCNQ3, KIF1B, KIRREL3, KRAS, KRT18, KRT8, LAMB3, LCA5, LCAT, LDB3, LDLR, LHCGR, LMF1, LMNA, LPL, LRRK2, LTBP2, LYST, MAN2B1, MC1R, MC2R, MC3R, MC4R, MCCC1, MCCC2, MCPH1, MEFV, MFN2, MITF, MLH3, MLYCD, MMAA, MMP9, MPI, MPL, MPO, MTHFD1, MUTYH, MVK, MYF6, MYH7, MYL2, MYLK2, MYO15A, MYO1A, MYO7A, MYOT, NAGA, NAGLU, NBN, NEXN, NKX2-5, NLRP7, NPC1, NPC2, NPHP1, NPHS2, NR0B2, NR2E3, NR5A1, NSD1, NTF4, NTRK1, OCA2, OGG1, OPN1SW, OTC, OTOF, PAH, PANK2, PCBD1, PCDH15, PDE11A, PEX1, PEX7, PGAM2, PKHD1, PKLR, PLA2G6, PMM2, PMP22, PMS2, POF1B, POLG, POMC, POR, PPT1, PRF1, PRKAR1A, PRKN, PRNP, PROK2, PROS1, PSAT1, PSEN2, PTH1R, PTPN11, PYCR1, QDPR, RAG1, RAG2, RB1, RBBP8, RET, RGS9, RNASEH2A, RNASEH2B, ROBO3, RPGRIP1L, RPS27A, RSPH4A, RXFP2, RYR1, RYR2, SALL4, SART3, SCN4A, SCN5A, SCN9A, SCNN1B, SDHB, SEC23B, SELENON, SERPINA6, SGCA, SGSH, SH3TC2, SI, SIX5, SLC17A5, SLC22A5, SLC26A2, SLC26A4, SLC2A1, SLC2A2, SLC33A2, SLC34A3, SLC35D1, SLC39A4, SLC45A2, SLC4A1, SLC6A2, SLC6A4, SLC7A9, SLURP1, SNCB, SOX9, SPAST, SPATA16, SPG7, SPR, SPRED1, SPTLC1, SQSTM1, SRPX2, SSTR5, SYNE1, SYNE2, TARDBP, TF, TFR2, TG, TGIF1, TGM1, TGM5, TLL1, TLR3, TMC8, TMEM127, TNFRSF13B, TNNT2, TNXB, TPH2, TPMT, TPO, TPP1, TSC1, TSHB, TSHR, TSPAN7, TULP1, TYMP, TYR, UCHL1, UPF3B, UPK3A, UROS, USH2A, VANGL1, VCL, VHL, VSX1, WDR36, WFS1, WNT10A, WRN

Column: NIHMS474900-supplement-8.xlsx-NBL_ClinVar-Hugo_Symbol; NIHMS474900-supplement-8.xlsx-NBL_ClinVar-Hugo_Symbol_1
Caption: sequencing (WGS; 18 cases; one using two different sequencing platforms), or both (1 case; **Supplementary Table 1**)
Genes (155): ABCA4, ABCC6, ACADM, ACTN2, ACVR2B, ACVRL1, ADA, AIPL1, ALDOB, ALK, ALPL, ALX3, ANG, ANK2, APC, APOB, ASL, ATP7B, BMPR2, BRCA1, BRIP1, BSCL2, BSND, CCR5, CDAN1, CFTR, CHEK2, CLCN1, CLCN2, COL2A1, CPOX, CRELD1, CYP1B1, CYP2D6, DARS2, DCTN1, DES, DHCR7, DRD4, DSP, DYSF, EDNRB, ENO3, EPOR, ERCC2, ERMAP, ESCO2, FBLN5, FBN1, FGA, FGFR3, FLCN, FLT4, FMO3, FUCA1, FZD4, GABRB3, GALE, GALT, GCDH, GFAP, GJA1, GJA5, GJA8, GJB1, GJB2, GLA, GLI3, GNRHR, GUCA1A, HAMP, HEXA, HPD, HSD17B3, IFNGR1, IGF1R, IGHMBP2, INSL3, IRAK4, ITGA2B, KCNE3, KLK4, KRT8, LDB3, LDLR, LDLRAP1, LRRK2, MAMLD1, MCEE, MEFV, MKKS, MLH3, MPO, MTHFD1, MYF6, MYL2, MYLK2, MYO1A, MYOC, NAGA, NLRP7, NOD2, NPC2, NPHP1, NTF4, OGG1, OTOF, PAH, PCDH15, PDE11A, PDE6A, PEX7, PHKB, PINK1, PMP22, POF1B, POLG, PPT1, PROS1, PSEN2, RAB23, RET, RXFP2, SCN5A, SCN9A, SCNN1B, SH3TC2, SIX5, SLC22A12, SLC26A4, SLC2A2, SLC34A3, SLC45A2, SLC4A1, SLC6A4, SLC7A9, SPAST, SQSTM1, SYNE2, TG, TGM5, THBD, TNFRSF13B, TSC1, TSHR, TSPAN7, TUBB3, TYMP, TYR, USH1C, USH2A, VDR, VKORC1, WDR36, WNT10A

Column: NIHMS474900-supplement-8.xlsx-p-ClinVar-Gene
Caption: sequencing (WGS; 18 cases; one using two different sequencing platforms), or both (1 case; **Supplementary Table 1**)
Genes (337): AAAS, ABCA12, ABCB11, ABCB4, ABCB7, ABCC6, ABCC8, ABCG8, ABHD5, ACAD8, ACADS, ACADVL, ACVRL1, ADA, ADGRV1, AHI1, AIP, AIRE, AKAP9, AKR1D1, ALAD, ALB, ALDH5A1, ALG1, ALG3, ALK, ALPL, ALX3, ANG, ANTXR1, APTX, AQP2, AR, ARSA, ARSB, ASL, ASS1, ATIC, ATM, ATP7B, BBS12, BBS2, BCKDHA, BMP4, BMPR2, BSCL2, BSG, BSND, BTD, BUB1B, C7, CA4, CACNA1S, CACNA2D4, CACNB4, CAPN3, CARTPT, CAV3, CD44, CDAN1, CDH1, CDH15, CDH23, CEP290, CFI, CFTR, CHAT, CHEK2, CHMP2B, CHRNA1, CLCN1, CLDN16, CLRN1, CNGA1, CNGA3, CNGB1, CNTNAP2, COL11A2, COL2A1, COL4A4, COL4A5, COL7A1, COQ8A, CPOX, CRB1, CRELD1, CSRP3, CTNS, CTRC, CTSK, CUBN, CYP11B1, CYP17A1, CYP27A1, CYP2D6, CYP7B1, DARS2, DBH, DBT, DCLRE1C, DCTN1, DDC, DES, DHCR7, DLD, DNMT3B, DOK7, DPM1, DSG2, DYNC2H1, DYSF, EDNRB, EIF2B1, EIF2B3, EIF2B4, EIF2B5, ELP1, ENO3, ERCC2, ESCO2, ETFA, ETFDH, EVC, EVC2, F11, F5, F7, F8, F9, FAH, FANCC, FASLG, FBLN5, FERMT1, FGA, FGF23, FGFR1, FGFR2, FGFR3, FLCN, FLT4, FMO3, G6PC1, GALE, GALNS, GALT, GAN, GBA1, GBE1, GCDH, GCH1, GCM2, GDF6, GDNF, GFER, GFM1, GJA5, GJB2, GLB1, GLDC, GNMT, GNRHR, GP9, GRM6, GUSB, HBB, HESX1, HEXA, HGD, HJV, HMGCS2, HNF1A, HPD, HPRT1, HPS1, HSD17B3, HSD17B4, HTRA1, IDUA, IFNGR1, IGHMBP2, IL12RB1, INPP5E, INSL3, IRAK4, IYD, JAK2, JAK3, KCNE1, KCNQ1, KCNQ2, KCNQ3, KIRREL3, KRAS, KRT18, LCA5, LCAT, LDLR, LMF1, LMNA, LPL, LTBP2, LYST, MAMLD1, MAN2B1, MC3R, MCCC1, MCCC2, MCPH1, MEFV, MFN2, MITF, MKKS, MLYCD, MMP9, MPI, MYH7, MYL2, MYLK2, MYO15A, MYO1A, MYO7A, MYOC, MYOT, NAGA, NAGLU, NEXN, NLRP7, NOD2, NPC1, NPC2, NPHP1, NPHS2, NR2E3, NR5A1, NSD1, NTF4, OPN1SW, OTC, OTOF, PAH, PANK2, PCBD1, PDE6A, PGAM2, PINK1, PLA2G6, PMM2, PMS2, POLG, POR, PPT1, PRF1, PRKAR1A, PRNP, PROK2, PSAT1, PSEN2, PTPN11, PYCR1, QDPR, RAB23, RAG1, RAG2, RB1, RECQL4, RET, RGS9, RNASEH2A, ROBO3, RPGRIP1L, RSPH4A, RYR1, RYR2, SALL4, SART3, SCN4A, SCN5A, SCN9A, SDHB, SEC23B, SELENON, SERPINA6, SGCA, SGSH, SH3TC2, SIX5, SLC17A5, SLC22A12, SLC22A5, SLC26A2, SLC26A4, SLC2A1, SLC2A2, SLC34A3, SLC35D1, SLC39A4, SLC45A2, SLC6A2, SLC7A9, SLURP1, SNCB, SPAST, SPATA16, SPG7, SPRED1, SPTLC1, SRD5A2, SYNE1, TARDBP, TF, TGIF1, TGM1, THBD, TLL1, TMC8, TMEM127, TNFRSF13B, TNXB, TPO, TSHB, TSHR, TUBB3, TULP1, TYR, UCHL1, UPF3B, UROS, USH2A, VANGL1, VCL, VDR, VHL, VSX1, WDR36, WFS1, WRN

Column: NIHMS474900-supplement-10.xlsx-Sheet1-Gene_s
Caption: coding regions of 240 cases, we detected 5,291 candidate somatic mutations in 3,960 genes (**Supplementary Table 3**)
Genes (43): ABCC3, ADARB2, ANKRD31, AP3S1, APAF1, ARID1B, ATP5ME, AUTS2, CA10, CACNA1E, CDH13, CDKAL1, CNTNAP2, EFCAB5, GALNT17, HGF, KCNIP1, KIF1A, MED12L, MPRIP, MTCL2, NBAS, NKAIN2, NRP2, NRXN1, PCDH9, PPP1CC, PRDM5, PRKCB, PTPN13, RERE, RRM2, SHANK2, STAG1, STARD6, STAU2, SYN2, SYNRG, TCF4, TOX, TSPAN5, TTN, ZFHX3

Column: NIHMS474900-supplement-9.xlsx-ESP_LOFcancer-Hugo_Symbol
Caption: average 124X coverage with 87% of bases suitable for mutation detection (Supplementary Figure 1, **Supplementary Table 2**)
Genes (211): ABCC11, ABL2, ACVRL1, AIRE, AKAP9, ALK, ALKBH3, ANTXR1, APC, APEX1, APTX, ARL6, ASXL1, ATIC, ATM, ATP7B, ATP8B1, ATR, BAP1, BBS1, BBS12, BBS2, BBS4, BBS9, BCL9, BIRC3, BLM, BRCA1, BRCA2, BRD3, BUB1B, CANT1, CBL, CBLB, CDK7, CFTR, CIITA, CLTCL1, CNOT8, CREBBP, CSAD, CYP7A1, DCLRE1B, DCLRE1C, DDX10, DHCR7, DMC1, DNAAF1, DNAH11, DNAH5, DNAI1, DNASE2B, DNMT3A, DTNBP1, EHBP1, EME1, EPHB2, EPS15, ERBB2, ERCC2, ERCC3, ERCC4, ERCC6, ERCC8, ESCO2, EXO1, F12, FAAP24, FAH, FANCA, FANCC, FANCD2, FANCG, FANCI, FANCL, FANCM, FLG, FLT3, FSTL3, G6PC1, GBE1, GLMN, GTF2H4, HAX1, HBB, HELQ, HFE, HPS1, HPS3, HPS4, HPS5, HRAS, IL1RN, ITK, JAK3, JUN, KDR, KIT, KMT2A, KRIT1, KRT17, KTN1, LCP1, LIG3, LMX1B, LPP, MAP2K1, MAP2K2, MBD4, MLF1, MLH1, MLH3, MLLT10, MN1, MPG, MPL, MRE11, MRTFA, MSH3, MSH4, MSH5, MUC1, MUS81, MUTYH, MYH8, NBN, NCOA4, NDN, NEIL1, NEIL2, NIN, NME8, NTHL1, NTRK1, NUDT1, NUMA1, OGG1, PARP2, PCSK7, PDE11A, PDE4DIP, PDGFRA, PDGFRB, PDK1, PIK3R1, PMS1, PNKP, POLB, POLE, POLI, POLK, POLM, POLN, POLQ, PRF1, PTH1R, RAD17, RAD18, RAD50, RAD51C, RAD51D, RAD54B, RAG2, RALGDS, RANBP17, RAP1GDS1, RB1, RECQL, RECQL4, REV1, ROS1, RPA1, RSPH4A, RSPH9, RUNX1, SART3, SDHA, SDHAF2, SDHB, SETD2, SH3BP2, SLC26A4, SMARCA4, SMUG1, SOS1, SS18L1, TAF15, TDG, TDP1, TDP2, TET2, TFPT, TMC8, TNFRSF13B, TP53BP1, TP63, TREX1, TREX2, TRIM37, TRIP11, TSHR, TTC8, TYRP1, WIF1, WRN, WT1, XPC, XRCC1, XRCC2, XRCC6, ZNF521

Column: NIHMS474900-supplement-9.xlsx-ESP_LOFcancer-CGC_Translocation_Partner
Caption: average 124X coverage with 87% of bases suitable for mutation detection (Supplementary Figure 1, **Supplementary Table 2**)
Genes (23): ALK, BCL6, BRAF, CCND1, CIITA, ETV4, ETV6, EWSR1, FIP1L1, HMGA2, KMT2A, MALT1, NPM1, NUP98, PAX5, PDGFRB, RARA, RBM15, RET, SSX1, SYK, TCF3, TRD

Column: NIHMS474900-supplement-9.xlsx-ESP_LOFcancer-SNPEFF_GENE_NAME
Caption: average 124X coverage with 87% of bases suitable for mutation detection (Supplementary Figure 1, **Supplementary Table 2**)
Genes (212): ABCC11, ABL2, ACVRL1, AIRE, AKAP9, ALK, ALKBH3, ANTXR1, APC, APEX1, APTX, ARL6, ASXL1, ATIC, ATM, ATP7B, ATP8B1, ATR, ATRIP, BAP1, BBS12, BBS2, BBS4, BBS9, BCL9, BIRC3, BLM, BRCA1, BRCA2, BRD3, BUB1B, CANT1, CBL, CBLB, CDK7, CFTR, CIITA, CLTCL1, CNOT8, CREBBP, CSAD, CYP7A1, DCLRE1B, DCLRE1C, DDX10, DHCR7, DMC1, DNAAF1, DNAH11, DNAH5, DNAI1, DNASE2B, DNMT3A, DTNBP1, EHBP1, EME1, ENDOV, EPHB2, EPS15, ERBB2, ERCC2, ERCC3, ERCC4, ERCC6, ERCC8, ESCO2, EXO1, F12, FAAP24, FAH, FANCA, FANCC, FANCD2, FANCG, FANCI, FANCL, FANCM, FLG, FLT3, FSTL3, G6PC1, GBE1, GBGT1, GLMN, GTF2H4, HAX1, HBB, HELQ, HFE, HPS1, HPS3, HPS4, HPS5, HRAS, IL1RN, ITK, JAK3, JUN, KDR, KIT, KMT2A, KRIT1, KRT17, KTN1, LCP1, LIG3, LMX1B, LPP, LRRC14, MAP2K1, MAP2K2, MBD4, MLF1, MLH1, MLH3, MLLT10, MN1, MPG, MPL, MRE11, MRTFA, MSH3, MSH4, MSH5, MUC1, MUS81, MUTYH, MYH8, NBN, NCOA4, NDN, NEIL1, NEIL2, NIN, NME8, NTHL1, NTRK1, NUDT1, NUMA1, OGG1, PARP2, PCSK7, PDE11A, PDE4DIP, PDGFRA, PDGFRB, PDK1, PIK3R1, PMS1, PNKP, POLB, POLE, POLI, POLK, POLM, POLN, POLQ, PRF1, PTH1R, RAD17, RAD18, RAD50, RAD51C, RAD51D, RAD54B, RAG2, RALGDS, RANBP17, RAP1GDS1, RB1, RECQL, REV1, ROS1, RPA1, RSPH4A, RSPH9, RUNX1, SART3, SDHA, SDHB, SETD2, SH3BP2, SLC26A4, SLC33A2, SMARCA4, SMUG1, SOS1, SS18L1, TAF15, TDG, TDP1, TDP2, TET2, TFPT, TMC8, TNFRSF13B, TP53BP1, TP63, TREX2, TRIM37, TRIP11, TSHR, TTC8, TYRP1, WIF1, WRN, WT1, XPC, XRCC1, XRCC2, XRCC6, ZNF521

Column: NIHMS474900-supplement-9.xlsx-NBL_LOFcancer-Hugo_Symbol; NIHMS474900-supplement-9.xlsx-NBL_LOFcancer-Hugo_Symbol_1
Caption: average 124X coverage with 87% of bases suitable for mutation detection (Supplementary Figure 1, **Supplementary Table 2**)
Genes (62): AMHR2, ATP8B1, BARD1, BBS1, BLM, BRCA2, BRIP1, CBFA2T3, CLTCL1, COL1A1, COL4A6, CSAD, CYP11B1, DHCR7, DNAAF1, DNMT3A, EWSR1, FAAP24, FANCA, FANCD2, FLG, FSTL3, HOXC11, HPS4, HPS5, JAG1, KDM5C, KRT17, KTN1, MAD2L2, MDC1, MLF1, MLH3, MPL, MSH3, MSH4, MSH6, MSI2, NABP2, NEIL1, NME8, NOTCH2, NTHL1, NUP98, OGG1, PALB2, PBRM1, PDE11A, PDE4DIP, PMS1, RAD50, RAD51B, RAD51C, ROS1, RUNX1, SETBP1, SLX4, TDP1, TNFRSF13B, TNFRSF14, TRIP11, WRN

Column: NIHMS474900-supplement-9.xlsx-NBL_LOFcancer-CGC_Translocation_Partner
Caption: average 124X coverage with 87% of bases suitable for mutation detection (Supplementary Figure 1, **Supplementary Table 2**)
Genes (8): CCND1, HMGA2, HOXA9, NPM1, NUP98, PDGFRB, RET, RUNX1

Column: NIHMS474900-supplement-9.xlsx-p-LOFcancer-Gene
Caption: average 124X coverage with 87% of bases suitable for mutation detection (Supplementary Figure 1, **Supplementary Table 2**)
Genes (224): ABCC11, ABL2, ACVRL1, AIRE, AKAP9, ALK, ALKBH3, AMHR2, ANTXR1, APC, APEX1, APTX, ARL6, ASXL1, ATM, ATP7B, ATP8B1, ATR, BAP1, BARD1, BBS1, BBS12, BBS2, BBS4, BBS9, BCL9, BIRC3, BLM, BRCA1, BRCA2, BRD3, BUB1B, CANT1, CBFA2T3, CBL, CBLB, CDK7, CFTR, CIITA, CLTCL1, CNOT8, COL1A1, COL4A6, CREBBP, CSAD, CYP11B1, CYP7A1, DCLRE1B, DCLRE1C, DDX10, DHCR7, DMC1, DNAAF1, DNAH11, DNAH5, DNAI1, DNASE2B, DNMT3A, DTNBP1, EHBP1, EME1, EPHB2, EPS15, ERBB2, ERCC2, ERCC4, ERCC6, ERCC8, ESCO2, EWSR1, EXO1, F12, FAAP24, FAH, FANCA, FANCC, FANCD2, FANCI, FANCL, FANCM, FLG, FLT3, FSTL3, G6PC1, GBE1, GLMN, GTF2H4, HAX1, HBB, HELQ, HFE, HOXC11, HPS1, HPS3, HPS4, HPS5, HRAS, ITK, JAG1, JAK3, JUN, KDM5C, KDR, KIT, KMT2A, KRIT1, KTN1, LCP1, LIG3, LMX1B, LPP, MAD2L2, MAP2K1, MAP2K2, MBD4, MDC1, MLF1, MLH3, MLLT10, MN1, MPL, MRE11, MRTFA, MSH3, MSH4, MSH5, MSH6, MSI2, MUC1, MUS81, MUTYH, MYH8, NABP2, NBN, NCOA4, NDN, NEIL2, NIN, NME8, NOTCH2, NTHL1, NTRK1, NUDT1, NUMA1, NUP98, OGG1, PALB2, PARP2, PBRM1, PCSK7, PDE11A, PDE4DIP, PDGFRA, PDGFRB, PDK1, PIK3R1, PMS1, PNKP, POLB, POLE, POLI, POLK, POLM, POLN, POLQ, PRF1, PTH1R, RAD17, RAD18, RAD50, RAD51B, RAD51C, RAD51D, RAD54B, RAG2, RALGDS, RANBP17, RAP1GDS1, RB1, RECQL, RECQL4, REV1, ROS1, RPA1, RSPH4A, RSPH9, RUNX1, SART3, SDHAF2, SDHB, SETBP1, SETD2, SH3BP2, SLC26A4, SLX4, SMARCA4, SMUG1, SOS1, SS18L1, TAF15, TDG, TDP1, TDP2, TET2, TFPT, TMC8, TNFRSF13B, TNFRSF14, TP53BP1, TP63, TREX2, TRIM37, TRIP11, TSHR, TTC8, TYRP1, WIF1, WRN, WT1, XPC, XRCC1, XRCC2, XRCC6, ZNF521
